Gene lists read by software from the paper's tables and supplementary files (Rummagene). Names were converted to human gene symbols, whatever the organism studied; row order is not kept.

Genes (190): C8B, CFHR1, FTCD, KLKB1, GBA3, F9, EHHADH, SEC14L2, GPD1, UGT1A4, PLG, CYP3A4, HPX, SAA1, AR, XDH, CCL20, SRD5A2, CYP2A7, ANG, ETNPPL, S100A11, SAA2, SPP2, GSTA1, AFM, TESC, ABCB4, SORD, MFSD2A, HSD17B13, DMGDH, A1BG, APOC3, F12, DAO, HAO1, FGGY, ADH4, AQP9, TTC36, GBP7, AGXT2, CPS1, HAGH, AZGP1, CYP7A1, HMGCS2, CCL16, DNASE1L3, MYBL2, KNG1, AKR7A3, HSD11B1, UGT2B7, MOGAT2, HRG, SLCO1B1, ACSM5, CPN2, HJV, FNDC5, AKR1D1, IL27, GAL3ST1, TAT, SLC10A1, CDO1, ACSM2A, CLEC3B, GLYATL1, SLC25A47, SLC28A1, LCAT, ABAT, NAT2, PFKFB1, NR1I3, DPYS, ALDH6A1, CFHR5, BHMT, NR1I2, AGXT, ALDH1L1, G6PD, HPR, ACOT12, ASPDH, CYP1A2, PKM, ALDOB, SELENBP1, IER3, CA9, HPD, PCK2, FETUB, PYCR1, DCXR, PEG10, CYP8B1, RDH16, UGT2B10, HAO2, C6, C7, ABCG8, CYP4F2, TMSB10, ABCB11, CYP2B6, CYP2C9, APOA5, HSD17B6, GYS2, ADH1A, THRSP, FMO3, UBE2C, SLC46A3, SLC51A, ITIH1, ADH1C, CYP2A6, CYP4A22, GLYAT, ANXA10, HP, C8A, RORC, SLC6A1, CTH, BDH1, UGT2B15, SLC27A2, RBP5, AFP, GSTA2, ADH1B, APOF, CFHR3, GCGR, PON1, FABP4, MASP2, LDHD, SLC22A1, TTR, CD24, F13B, SPINK1, LECT2, PCK1, GNMT, RAMP1, CES2, SPP1, RGN, S100P, SHMT1, PIPOX, CYP4A11, SDS, PDK4, SAA4, GADD45G, NTS, SLC22A7, HAAO, SLC13A5, G6PC1, CFHR4, FBP1, SOX4, INSIG1, IGSF23, SLC38A4, OTC, UPB1, CYP2C8, SLC2A2, TRNP1, EPS8L3, SERPINC1, SLC27A5, RTP3, ACSM2B, SULT2A1, ETNK2
Column: Table3.XLS-Supplementary_file_2-Supplementary_file_3_Differentially_expressed_genes_in_high_and_low-risk_groups
Caption: Click here for additional data file

Genes (19): DNMT1, SQSTM1, USP22, IDH2, TERT, TLR3, PLK1, TRIM11, MYCN, CDKN2A, KLF9, AXL, LEF1, TRAF2, MYC, FAS, HSPA4, SLC39A7, ID1
Column: Table2.XLSX-Sheet1-Supplementary_file_2_Differentially_expressed_NRGs
Caption: Click here for additional data file

Genes (5): CAPNS1, BAX, FKBP1A, BIRC5, ATIC
Column: Table4.XLSX-Sheet1-Genes_in_different_signatures
Caption: Click here for additional data file

Genes (6): POMGNT1, B4GALNT1, B4GALT3, DPM1, B3GAT3, B4GALT2
Column: Table4.XLSX-Sheet1-Unnamed_1
Caption: Click here for additional data file

Genes (5): MAP2, MKI67, DYNC1H1, PTPRB, CPS1
Column: Table4.XLSX-Sheet1-Unnamed_2
Caption: Click here for additional data file

Genes (7): WNK1, PRKACA, NOD2, GPX4, GSDMD, PLCG1, CASP6
Column: Table4.XLSX-Sheet1-Unnamed_3
Caption: Click here for additional data file

Genes (67): FASLG, TNFRSF1B, BCL2L11, FAS, TRAF2, MAP3K7, RNF31, CFLAR, RIPK3, GATA3, ATRX, FADD, CDKN2A, MYCN, FLT3, MYC, ZBP1, SPATA2, STUB1, TERT, BACH2, ITPK1, HDAC9, STAT3, CASP8, SQSTM1, MLKL, IPMK, ALK, CD40, DIABLO, USP22, MAPK8, SIRT2, TNF, SLC39A7, RIPK1, IDH2, IDH1, TRIM11, CYLD, EGFR, TNFSF10, MPG, ID1, APP, HSPA4, RIGI, BRAF, BNIP3, PANX1, PLK1, KLF9, TLR3, TSC1, BCL2, TNFRSF21, DNMT1, HAT1, LEF1, SIRT1, AXL, TARDBP, OTULIN, HSP90AA1, TNFRSF1A, SIRT3
Column: Table1.XLSX-Sheet1-Supplementary_file_1_List_of_NRGs
Caption: Click here for additional data file

Paper: PMC9214229
